Paper: PMC12840623
Source: Rummagene, which extracts columns of genes from supplementary tables. Genes are given as human symbols even where the study used another organism, and not in the table's order.

Column: genes-17-00067.nxml-Table_1-Gene
Genes (6): MUC13 ITGB5 MUC4 FUT2 TFRC FUT1
